Paper: PMC3125400
Source: Rummagene, which extracts columns of genes from supplementary tables. Genes are given as human symbols even where the study used another organism, and not in the table's order.

Column: v1.xml-Table_1-Gene
Genes (5): GRM7 ITK PLCE1 RXRG SPTLC3
